Paper: PMC4562353
Source: Rummagene, which extracts columns of genes from supplementary tables. Genes are given as human symbols even where the study used another organism, and not in the table's order.

Column: 12906_2015_Article_839.pdf-3-IL1B
Genes (10): ITGA5, MMP1, NOS3, NPR1, PDGFRA, PTGIS, RHOB, SELPLG, SPHK1, TNFAIP3
